Paper: PMC12634928
Source: Rummagene, which extracts columns of genes from supplementary tables. Genes are given as human symbols even where the study used another organism, and not in the table's order.

Column: 11357_2025_1768_MOESM1_ESM.pdf-0-Marker
Genes (15): CD19 CD27 CD4 CD44 CD5 CR2 FCER2 IL10 IL17A KLRK1 PTPRC SDC1 SELL TBX21 TIGIT
